Gene lists read by software from the paper's tables and supplementary files (Rummagene). Names were converted to human gene symbols, whatever the organism studied; row order is not kept.

Genes (15): LYZ, CSTB, PIGR, ACTB, CST6, AQP5, FOXC1, MYL9, THY1, LTF, ACTA2, VWF, CD34, PAX6, VIM
Column: cells-13-00622.nxml-Table_1-Gene

Paper: PMC11011892
